Paper: PMC12041250
Source: Rummagene, which extracts columns of genes from supplementary tables. Genes are given as human symbols even where the study used another organism, and not in the table's order.

Column: 43856_2025_870_MOESM1_ESM.pdf-0-Cytokine_pg_mL
Genes (5): IL10 IL13 IL4 IL5 IL6

Column: 43856_2025_870_MOESM1_ESM.pdf-1-Name
Genes (46): ABRAXAS2 AKR1B10 ALDH7A1 ANKRD40 APPL2 ARHGAP1 ARMC9 ATIC C1QA C1QTNF7 CLEC4M ENTR1 EPM2AIP1 HAGH HSP90AB1 KCTD14 LBH MAGEA8 MAPK1IP1L MYL4 NOL3 NT5C2 NUDT11 PACSIN2 PHPT1 PPP1R9A PRR27 PRRC2B PTPRD QKI RSPH6A SCAMP5 SF3A2 SPRR3 SPSB2 SSB STX8 SULT2B1 SUPT5H TCAF1 TFAP2D TMSB10 TXLNB TXNDC2 UBE2R2 VCL

Column: 43856_2025_870_MOESM1_ESM.pdf-2-Protein_Hit_from_HuProtTM
Genes (10): AKR1B10 APPL2 ARHGAP1 HSP90AB1 MYL4 NT5C2 NUDT11 PACSIN2 PTPRD VCL
